Source: Rummagene, which extracts columns of genes from supplementary tables. Genes are given as human symbols even where the study used another organism, and not in the table's order.

Genes (6): IL17A, HGF, IL4, IL18, LIF, CCL7
Column: KGMI_17_2487209.nxml-Table_3-Unnamed_0

Paper: PMC12054929
